Paper: PMC12868321
Source: Rummagene, which extracts columns of genes from supplementary tables. Genes are given as human symbols even where the study used another organism, and not in the table's order.

Column: 12672_2026_4550_MOESM8_ESM.xlsx-26_marker_gene-26_maker_gene
Genes (24): PRMT2 NOSIP TCF7 RIPOR2 TGFBR2 FYB1 CCR7 LEF1 NDFIP1 NUCB2 AIF1 TXK TSHZ2 SELL FCMR FHIT RPS13 RGS10 NOG SATB1 ACTN1 GIMAP7 CAMK4 PIK3IP1

Column: 12672_2026_4550_MOESM8_ESM.xlsx-181_maker_gene-181_maker_gene
Genes (171): LDHB RPL34 CD5 FYB1 RPL5 RPL13 GRAMD1A CAMK4 PRMT2 MTERF4 MCUB PIK3IP1 ANP32B NOG CD3E FLT3LG RPL22 RPS23 SARAF LEPROTL1 LEF1 MGAT4A IL7R MAL TPT1 RPS8 IL6ST ARRDC2 PSIP1 RPL12 RPL30 RPS4Y1 SELL CD3G RPLP1 EEF1A1 C12orf57 CD3D NELL2 NOSIP SH3YL1 RPS4X CD2 RPS2 RSL1D1 RPS3 ARHGAP45 RPS16 RPS15A TRAF3IP3 SFXN1 ABLIM1 TOMM7 FHIT EEIG1 SEPTIN1 AQP3 CHMP7 RIPOR2 RPS27 OCIAD2 TNFSF8 RPL13A MTRFR NUCB2 SF1 TC2N RPS3A TMEM204 RPL19 RPS21 RPL10A CCR7 BEX2 RPL11 RPL32 NOP53 TSHZ2 EEF1B2 RPL29 DGKA RPL36 TGFBR2 SGTB LDLRAP1 PABPC1 RIC3 BCL11B R3HDM4 SEPTIN6 RPS13 RPL18 ARMH1 NDFIP1 RCAN3 RGS10 RPS12 CD6 CDKN1B PASK RPL24 RPL35A CNBP OXNAD1 CD28 NPM1 ZNF101 RPS10 RPL18A RPS20 RPSA PPP1R2 TMEM123 DNAJB1 EEF1G GCC2 INPP4B GIMAP7 KLF2 JUNB FCMR ACTN1 RPL31 TRAT1 PDE3B S1PR1 TCF7 TXNIP IL16 SERINC5 GIMAP1 NCOR2 FOXP1 RPL14 RPL10 TRABD2A EIF3E ITK HSPB1 RPLP2 TMC8 RPS6 IKZF1 RPL21 SATB1 SUSD3 AP3M2 RPLP0 RPS18 RPL3 LTB TESPA1 SESN3 RPL9 SAMHD1 RPS29 RPS25 ITPKB TECR ZFP36L2 RPS5 GIMAP5 RPL37 RPL4 RPL39 RPL38 RPS28 RPS27A RPL7 RPS14 CD27

Column: 12672_2026_4550_MOESM8_ESM.xlsx-key_maker_gene-x
Genes (22): RGS10 TSHZ2 RPS13 SATB1 ACTN1 RIPOR2 FCMR PIK3IP1 PRMT2 CCR7 GIMAP7 CAMK4 FYB1 NOSIP LEF1 NUCB2 SELL TCF7 NDFIP1 FHIT TGFBR2 NOG
